Paper: PMC8208081
Source: Rummagene, which extracts columns of genes from supplementary tables. Genes are given as human symbols even where the study used another organism, and not in the table's order.

Column: fonc-11-691950.nxml--Gene
Caption: with the greatest differential expression between non-tumour and tumour samples (2.1 Fold change, p<0.001 **Table 2**)  Comparison of NAT expression levels between adjacent normal and primary tumour tissue in TCGA LIHC datasetNAA40NAA10NAA20NAA80NAA25NAA60HYPKNAA15NAA35NAA50NAA30
Genes (11): HYPK, NAA10, NAA15, NAA20, NAA25, NAA30, NAA35, NAA40, NAA50, NAA60, NAA80
